Paper: PMC7437891
Source: Rummagene, which extracts columns of genes from supplementary tables. Genes are given as human symbols even where the study used another organism, and not in the table's order.

Column: pone.0237731.s001.txt--Gene
Caption: The list of curated genetic variants and PMID of available articles in SVAD.(TXT)  Click here for additional data file
Genes (12): KCNE2, RYR2, KCNE1, CACNB2, CACNA1C, SCN5A, KCNH2, DSP, MYH7, KCNQ1, PKP2, MYBPC3
